Gene lists read by software from the paper's tables and supplementary files (Rummagene). Names were converted to human gene symbols, whatever the organism studied; row order is not kept.

Genes (14): PSMD1, RPS13, RPS15, RPS16, RPS17, RPS18, RPS19, RPS20, RPS21, RPS23, RPS24, RPS25, RPS26, RPS5
Column: biomolecules-16-00078.nxml-Table_1-No

Paper: PMC12839067
